Paper: PMC12781642
Gene lists read by software from the paper's tables and supplementary files (Rummagene). Names were converted to human gene symbols, whatever the organism studied; row order is not kept.

Column: 12984_2025_Article_1792.nxml-Table_1-Neurological_level_of_injury
Genes (5): C4A, C7, C2, C6, C5
